Source: Rummagene, which extracts columns of genes from supplementary tables. Genes are given as human symbols even where the study used another organism, and not in the table's order.

Genes (1935): UFC1 EEA1 SERPINB12 ERLEC1 RAB9A RPS10 ARG2 FIP1L1 PSMA1 PGAM5 TIMM23 GNAS HMGA1 TAGLN RPL12 FAM3C PSMA3 MPC2 SLC12A2 AKR1A1 ACTR1A TNPO1 DHRS7 KPNB1 LAMP1 RPS26 PICALM RTCB PSMB6 UBXN4 DEK PPP1R12A USP39 CDK1 DLST CSDE1 DCTN6 RPS28 ECHS1 NSDHL SET SSR3 RPS24 HPDL SPRYD4 SLC3A2 NAPA PCNA GSDMA PHF14 ARHGDIA SLIRP CCT5 EIF4A1 DRG1 LUC7L3 NAA11 UPF3B PPIL1 DLAT EIF2S3 WDR70 GNAI2 TLN1 MRPS27 PTPA SMARCC1 FBLIM1 HNRNPA2B1 EIF2AK2 EIF6 MCM3 CWC15 SERPINH1 PGK1 ATP2B1 BCCIP RBBP6 PITRM1 CLTC RANBP1 RBM12 RANBP3 IDH3B UBE2Z PRRC2C AAMP TPT1 CNN2 H1-5 IQGAP1 WDR43 PKP3 PPP5C RBM27 PDE12 COPA KRT24 GSTM4 PRKDC ABHD12 BUB3 RAC1 EEF2 SNRNP70 ARL6IP4 PLCD3 SRRM2 SRP9 UBE2V1 SCAMP1 PLOD3 LARP4B RPS21 TUBA1B CAPZA1 AIMP2 TOMM40 HMGCS1 ACADS TBCA RSL1D1 LRPPRC CCDC124 ATIC C19orf33 ZBED8L ALDH5A1 PCCB RAB11A HDAC2 RPLP2 PYCR1 UBN2 RPL19 CTSC SERPINB3 SUMO3 MOV10 ATAD3B SCD ARPC3 TRAF2 CZIB RTRAF HNRNPA0 SEL1L MTFP1 CASP14 CASK SSB SCAMP2 ALDH7A1 BPNT2 EIF4H HM13 GARS1 TOP2B KRT78 MMP14 PDIA3 TRIP10 ASNS DEGS1 PLXNB2 YIPF6 EIF3CL BZW1 LRRC47 FKBP4 EIF3I SLC25A10 SEPTIN10 CALU EXOSC8 PITPNB DAB2IP ZNF428 MAPRE1 SFXN1 ABCF2 SAR1B IMMT NUMB HNRNPC RSU1 WBP11 HEATR3 CHD1 HLA-C TJP2 AP1B1 USP14 SVIL TPM1 PIGK CCDC25 GDF15 SMU1 SRSF4 SEPTIN9 SREK1 ZC3H11A HLA-A RPS4X NOLC1 PURA PPP1CB ATP5F1A CREB1 PSMA7 RPL23A POR AHCTF1 RTF1 PSMD9 BUD31 GABARAP PIP4P1 NAF1 STRAP CAPN2 NASP TMED2 APOOL DPP3 MRPS35 MCM2 UBE2D3 SNRPA EZR UBA52 TST PPIL3 ISG20 CELF1 ZBTB7B CTNNB1 CCAR1 ME2 ARRDC1 EIF3H GSTP1 SNRPA1 PLBD1 EIF4A3 PRDX1 DPF2 UBE2M SEC13 UFD1 RTN3 CCT8 RPL35 DNAJA1 GRWD1 CAMK2D ACOT13 FLNA SMAP1 PSMB5 ANXA7 CORO1C PYCR2 STX4 SEC62 TACO1 SF3B6 NUCLEOLIN ETF1 CCT2 LPCAT1 ACAD9 PRPF4 PCNP TMA7 EIF5B CAP1 AZGP1 OSBPL8 RBBP5 TMEM245 SBSN UBE2D2 FARSB RRM2 IDI2 RPL23 SCP2 CD68 RAB14 ACTN2 NUMA1 GLG1 HNRNPUL1 PITPNA HSPA8 UGP2 DDX54 GNPAT EIF3B MANF CYCS TMEM109 EPHA2 NANS MYH14 TNIK RP2 YWHAG MCCC2 PCYT1A POLR1G GPI PTBP1 PFN1 BPNT1 QDPR PLCH1 SLC7A5 TPR EBP KRT80 HMGN3 PPP1CA PPAT SRPRB MCAT SUGT1 MAPK1 UHRF2 YTHDF2 WARS1 PRPF40A ALDH2 UTP14A EEF1A1 SEPHS1 SFPQ RAB4A PSEN2 NLN RPAP3 DYNC1I2 HADHB ASPH PRPSAP2 CYP51A1 NDUFS5 ZRANB2 MPHOSPH8 NUP98 RPS20 THOP1 CRABP2 RACK1 HMBS PCMT1 PLPBP BRD3 BSG NHSL3 FAU SYPL1 DSG1 VPS4B KRT8 CERS2 WDR12 SBDS TM9SF2 TARS1 PPP4C EPB41L1 SRSF5 KRT19 SRP14 MYO1C PSIP1 FIS1 DNAJC9 DDX10 BCL7C CSNK2A1 SNRPE LMAN2L MCU HNRNPH3 CDV3 PFKP PAF1 UNC119B PBXIP1 APP UBE2O ZMYND8 WDR48 SEPTIN8 RHEB PELP1 FDPS ZNF326 NPC1 ANXA3 ISCU PDHB S100A6 ALDH1B1 PSMD13 DPM1 STX3 LAMTOR3 RPL10A TBL1XR1 DNMT1 NUFIP2 XPNPEP1 SMARCA4 RAB1B PPIF MAZ CCT3 DSC3 LMNB2 ABRACL UBE2N RPS8 NSRP1 STRBP CFAP44 SRSF7 CTSV SUPT16H ADISSP WDR45B LGALS3BP MDH1 MELTF ITSN2 MINDY3 MLEC TKT THEM4 IMPDH2 RAP2B TOMM70 LUC7L PSME3 CSTA NOP2 WASF2 CD2BP2 CTSD ALG5 OGDHL RPS13 ACOT7 HNRNPK UQCRC1 SF3B3 SCAF4 LMNB1 MARS2 SLC39A14 ASAH1 MACROH2A1 PPP2CB NUDT3 NDUFV1 KRT16 PPIE TIGAR STXBP3 PCDH1 AKR1B1 RPL36 METAP2 RAN PSMD3 SMARCA5 GORASP2 NAXE BAIAP2 MAPKAPK2 FLG2 WASHC2C NUP37 ZC3H18 KRI1 FUBP3 ARRB1 DNPH1 RALY SPCS3 RPL8 MRPL4 ACBD3 NUP35 SFXN3 C6orf132 RRAGC SARS1 TMEM192 RBM15 FTO RPS15 KPNA6 PNP WDR18 MSI2 UBE2A COX5B YKT6 ITGA6 LAMC1 ESYT1 NDUFS2 TMEM64 PPME1 UBE2E1 RRAS2 SPTBN2 SEC61G GALC B4GALT5 TXNDC9 ENO1 QARS1 SMARCC2 BCAS2 MRTO4 PCBP2 CTSZ HNRNPH2 ADRM1 HMGN2 MIPEP PAFAH1B3 NGRN PDLIM2 FCGRT ANO2 FH GFPT1 PSMD7 DSG2 SKIC8 ALB HRNR S100A9 FTL ARID1A KRT6B KIF2A VAT1 TJP3 RRP1B CD2AP OCIAD1 SEC61A1 PEPD SYNCRIP NONO RPS19 HSPE1 CDC5L PCBP1 REXO2 STIP1 RBM17 SMC4 RBM26 PDIA6 AHCY ATRX GALNT2 GXYLT1 SDF2 EIF3J IK ANXA5 G3BP1 PIP4K2A CAPZB TSSC4 TSR1 SRRT OGFR RCC1 EMD PRMT1 GPD2 RPUSD2 SSR1 KRT74 HTATSF1 SHMT2 AK1 STOML2 ATP5ME RBM10 DARS1 NECAP2 AK3 COL6A1 EMC2 RBM12B AGPS DNAJC11 VIM ATXN2L GDAP1 G3BP2 ITGB1 ZNF207 TFRC ESF1 SDF4 NUDC TWF1 PCBP3 CDC73 RFC1 RPL17 PDCD6IP HS2ST1 MTREX SNRNP27 DST VASP PSMB7 ATP6V0A1 FGD6 RWDD4 PHAX MAL2 ERGIC3 MTDH PSPC1 LEO1 RHOA PHF8 ANXA11 MAT2A YY1 SOX9 CLCC1 DDX21 EIF5 C1orf52 BTF3L4 ARPC5L SUPT6H ACTB MRE11 NACA ARL3 EMC10 ARGLU1 WDR1 NUDT4 SDCBP IVD RPS5 PRKRIP1 SQOR RAB8A PDIA4 HLA-B CSNK2A2 PGM2 YWHAZ TOP1 PDIA5 IFI35 RMDN1 RARS1 RPL24 HDGFL2 EGLN1 RAE1 UQCRC2 ATP6V0C DIAPH1 COPZ1 SORD RPS11 GDI2 EML2 ATP1B3 KNG1 MVP MYOF PSMD2 RPN2 H1-0 RPL18 ZNF384 BUD13 ENOX2 ARPC1B GLOD4 FKBP3 TCEAL5 B4GALT1 POFUT1 PHF5A CLIP2 SNW1 RALB DKC1 NIF3L1 YLPM1 RAP1B CPNE1 PPP1R7 CDYL DBNL UXS1 SLC38A2 MDH2 SEC23B COX20 SNRNP40 CCT7 NCCRP1 RBBP4 EIF4E KRT10 PSMD14 RBM4B MPHOSPH10 GMPS TP53I3 EDF1 CKAP4 ALDH3A2 TALDO1 EPS15L1 RBM14 EIF1 RPA1 RRP15 PPA2 TCP1 KRT6A GATM SLC25A5 MARS1 EPS8L2 OTUB1 PARD6B VDAC2 PPIG MAGOH NFIC CBX5 DNPEP AP2A2 SRSF1 SPAG9 WDR33 AARS1 H2AC20 IL18 RPS23 GET3 HNRNPU RHOT2 ETFDH DHX38 LETM1 SERPINB5 NQO1 RBBP7 NDUFA13 FAR1 DDX17 FLOT2 CAPG DNAJB1 AP3B1 CHID1 NUDT16L1 MLLT1 FUS MKI67 LAP3 UFM1 TMEM205 PSME3IP1 RNF2 KPNA3 SAMM50 ELOA SON HADH RNPS1 THOC3 SCAMP4 KRT14 SCO1 P4HB EIF4A2 ANO10 TXNDC5 PI4K2A SFN ACTA1 RRAS ZNF66 SPTAN1 ANLN ADNP LTA4H RAB11FIP1 CIRBP NAMPT APRT AHCYL1 SLC7A1 GNB2 TIA1 ACADM RPP40 RAB6D XPNPEP3 UACA S100A8 ACLY SPECC1 DSC1 PGAM1 ITGB4 PRPS2 FASN RAB3D THRAP3 PPP2R1A RIOK1 NUTF2 SNX3 MRPL19 WDR5 PTK7 PSMC6 CSTF3 KRT9 NPEPPS NOP10 ACSL3 EIF3D TAGLN2 ACTN1 ZDHHC3 EFTUD2 CBX3 RAB2B YES1 FAM133A FKBP1A ANP32A NDUFV2 ISOC2 RAB18 HPRT1 LAMP2 EXOSC9 DNAJA2 PPP3CA YARS1 EEF1G PIH1D1 RPL15 MAT2B AIFM1 NAP1L1 DDX23 RANBP2 DCD COMT RPL27A DDOST SF3A1 CPT1A SACK1B MRPS28 CENPV TIMMDC1 SSRP1 ARPC1A SUCLG1 SEPTIN7 DCXR METAP1 TOR1AIP1 CSTF1 WDR82 HMGB1 CHAMP1 PEBP1 ARF5 BPHL AGTRAP JAGN1 PKM CAPNS1 DYNLL2 ERMP1 SLC25A1 KYAT3 EMC7 SSR4 DNAJC1 PAK2 NDUFS6 NUP62 SF3B1 SRFBP1 XRN2 CCDC6 CHD8 NOP56 COPS5 FKBP9 RAB6A UBFD1 HEXIM1 ISOC1 NFYA CACTIN STON2 RPS14 MGME1 RAB8B P4HA1 HSP90B1 LTF KRT25 ATP13A1 IDH1 OGFOD1 HIRIP3 GMFB TARDBP DNAJC3 ELAVL1 IBA57 RPL32 LSR CALR DDB2 AHNAK RAB35 NOL8 ADD1 MAOB ATG3 PKP1 ANXA2 DPYSL2 MYADM HMGB2 COX7A2 ZMAT2 JUP DAZAP1 CCDC86 U2AF2 TES METTL5 GNPNAT1 GNAI3 REPS1 COPB2 LMOD1 HEXB LSM12 PRPF38A YTHDF3 ARF4 PALLD RPL3 DCTD PABPN1 POF1B LASP1 SQSTM1 FKBP2 GLYR1 DDX1 EMC8 ATP5MF PGRMC1 OAT RBMX PSMB1 SORBS3 TUBB2A ZFR BLVRA SLC25A13 SGPL1 RAB5B QSOX2 VTA1 PPP2R2A RPL36AL RHOG NUDT21 DYNC1H1 SCCPDH RPLP0 RPL38 DGKE RAB27A MYL12B RALYL MEMO1 SF3A2 RIF1 ECI2 PES1 NSFL1C THEM6 RAI1 FAHD1 RPL31 KRT77 STK25 ITGA2 GUCY1A1 RPL28 HSD17B4 CYP2S1 MRPL44 KRT76 CNBP PLCB3 TPM4 JPT2 RPL29 PIP4K2C ZC3H13 TUBA1C NT5DC1 CASP3 NPLOC4 UBE2H ING5 ALDOC TMPO TWF2 KRT81 MCM5 RBM22 KHDRBS1 SNRPF PLOD1 SLBP GRB2 VTN SDF2L1 FHL2 ACTR2 RPL9 SRSF3 SDHA DDX6 USP8 MTARC1 SRPK1 GSK3A LUC7L2 EIF4G1 TP53 LGALS3 RRP1 DDX5 NUP50 ETFB ADSS2 CSNK1D MRPL13 TXLNA RAB25 EBNA1BP2 TMEM263 HSP90AB1 NUBP1 EXOSC7 CCAR2 RPSA LSS MESD CBX1 SPCS2 ATP1A1 THOC2 OCLN VPS29 PSMC1 EIF2S1 CAPRIN1 ARFIP1 CPOX SAP18 GMDS FABP1 RTN4 KRAS SRSF11 CS SNU13 VCP RPL34 ERLIN2 PLEC GLRX3 YIPF4 USP36 MAP4 RPS15A LARS1 GTF2F1 KPLCE ATP2A2 HIBCH DHX8 NEMF YWHAB CPD ACAT2 GRHPR RPL5 KPRP SARNP OAS3 RRM1 CCDC9 GNPDA1 NEDD4L CTSA SNRNP200 CTSB PDCD6 SCAF1 STT3A SNRPG EXOSC2 RBPJ UGGT1 CLPTM1 ARPC5 SLC30A1 UPF1 DLG1 CSTB TATDN1 FLNC G6PD DAP CAT PDS5B MTX1 SNRPD3 ETFA HSPD1 PTGR1 MSN ACOX1 UTP3 UGDH HCFC1 ABCE1 TUFM PSMD4 TRIM23 NUP43 TRAP1 CLINT1 SRSF9 CGN CCDC174 NECTIN2 FAHD2A ELAC2 SPRR1B RBM25 TMEM237 BMI1 PGD JPT1 MCM6 CACYBP KRT2 EPRS1 VPS37B HNRNPUL2 POLDIP2 L2HGDH ZNF318 PHF10 NFYC LPP RPS3A VCL SRRM1 CAPN1 SLTM ANXA4 DRAP1 CFL1 MTA2 GGCT MFAP1 OS9 NDUFB11 KTN1 RAB2A TMX3 EPHX1 TM9SF3 SUCLA2 ATP6V1B2 ADD3 AP2M1 AHNAK2 SEC11A ACO2 YBX1 NIPSNAP2 WDR6 SRSF10 JMJD6 SRSF6 COLGALT1 MICALL1 BTF3 ATL3 BAG3 PPP1CC PSMD8 RPL13A ARPC2 DENR ARF6 SF3B4 PPWD1 EIF3G MRPL46 C11orf98 LUZP1 LRRC57 UBE2K MAOA ARF3 ERP44 CNDP2 HDGF DDRGK1 NDUFB7 ZMPSTE24 CA13 PXN SLC17A5 SLC25A3 AP2B1 PTGFRN CPSF7 VDAC3 CHD4 DHCR24 IGLL5 MRPS22 CST3 ITGAV PRMT5 SUB1 VIL1 PSMA6 TMEM43 IPO9 WDR83 ZC3H14 ARL6IP5 CHMP1A LMNA DCPS ILK RBM3 MIS18BP1 ATP6V1A RRBP1 OXA1L THYN1 DNAJC21 BLMH SDHB PHF3 ECI1 GPATCH8 NOL7 XRCC6 TMED4 TXNL1 EMG1 MRPL38 IARS2 MOB4 PSMA2 CORO1B FAF1 NOAZFP PWP1 GLUD1 HEXA LANCL1 SRSF2 TAX1BP3 INPP1 PDHX ILKAP GIGYF2 WDR77 NOP16 SAP30BP SLC16A3 RPL14 NPM3 F11 UQCRFS1 ANP32E HNRNPDL NADK2 VPS26A CHMP4B SLC2A3 OGDH GNAQ GPRC5A XRCC5 NME2 USP5 BCKDK MATR3 TMED5 MGST2 IQGAP2 CKB SEPTIN11 DAP3 RPL21 PAICS SNRPB TIMM44 LRPAP1 ENAH CNN3 HMGN1 LMAN2 ADK CHCHD3 TRIM25 ABHD11 APOE PSMA5 H2BC21 HSP90AA1 SF1 ZC3H15 ATP5PB RAB32 PPM1A TRMT61B RPL6 ZC3H4 SLC25A11 NDUFB9 HSPB1 PNN CALD1 MYDGF IARS1 RAB20 FHOD1 TMEM258 PSMC5 STT3B GTF2I SNRPD1 PGP GRN CD47 ISG15 PPIB PM20D2 PKP2 AFG3L2 RPS3 VAPB VAPA ACAA1 FAM50A CCT4 ILF3 TRIP6 TMX1 SPRR2D DLD UAP1 SNAP23 TBC1D4 CEPT1 H2AZ2 LDHB PQBP1 MRPL43 RPL26 STMN1 ARL8B CARHSP1 TMEM165 SLC25A6 SEPTIN2 HNRNPF PPL FTH1 POLR2B GTF3C2 API5 CAPZA2 EIF2S2 KRT5 RPS27 CRK POLD3 APEH PTGES3 NUP93 MED1 PDP1 OPA1 HDHD3 PRKCSH PRCC RAB1A AP3S1 CHERP CFL2 CASP7 SMC1A ALDH9A1 AK2 ADAR RPL11 ACTBL2 DUT PABPC1 DLG3 RPL37A SEC63 HACL2 VPS35 PAFAH1B1 CYB5B TUBB4B CRIP1 WBP4 HCCS ANP32B GOT2 BRPF1 ESYT2 PRDX4 MRPL49 LGALS1 PSMD1 RPL4 HNRNPAB TCOF1 MAP4K4 EXOSC4 CRMP1 DCUN1D1 IWS1 HBE1 PPM1B NCOA5 PAWR RPL7 DNAJB11 RPS7 AHSA1 PMM2 HSD17B10 SNX12 GALNT7 WDR20 RBM39 TUBB8 CRYZ SEC24C RAB5A UPF2 DDB1 NME4 PSMB4 CAND1 EPPK1 SMC2 TMEM160 GPT2 AGRN CLDN6 COTL1 PLS3 RPS16 CSNK1A1 ZNF787 BAIAP2L1 RPL18A VGLL4 HAGH KATNAL2 EIF3A DHRS7B CLPP GOLGA5 TOLLIP CREG1 DNAJC10 DAD1 ALDH16A1 MED4 CTNNA1 HMGA2 AGFG1 DIDO1 SLC1A5 CRKL LGALS8 C11orf58 H2BC1 FMR1 GIPC1 CNP DNTTIP2 SMNDC1 RNPEP RPS2 GSN PHGDH ATP2B4 TUBB3 SPTBN1 KRT15 NAA15 RBM8A RPS6 TOP2A TRIM21 PNKP DSTN MISP ARPC4 NDUFB10 DHX9 SCO2 NUCKS1 GCH1 UBAP2L HACL1 SEC23A GAPDH DMAC2L LYZ ATP5PO IPO5 DHX15 SPTLC1 H2BC18 UBA2 RHOT1 GNB1 OCIAD2 ENOPH1 PCCA TKFC C8orf82 TPI1 PTGES2 RNF20 APMAP MYH9 HNRNPM EIF2A GTF2B HARS1 DSP NOSIP CPVL PPIH UBE2V2 C1QBP IGF2R BCAT2 PFAS MRPL39 ARL8A CDK11B SUPT5H NME1 PIP APEX1 LAD1 ETHE1 NUDT15 H1-3 NMT1 BCLAF1 ACADVL RAB7A RPN1 SF3A3 PMPCA HSPA5 F5 STEEP1 SAE1 ITGB5 PPP1R8 GPALPP1 OXSM CARS2 TOMM22 KRT1 TAGLN3 S100A7 EXOSC5 DTD1 KARS1 AIMP1 HDAC1 EMC1 BOD1L1 CBR1 PRPF19 NUP153 KIF5B ATP5MG TK1 UBE2L3 TOMM20 TFAP4 CEMIP2 XRCC1 EIF1AX DHRS2 CTNND1 SH3KBP1 PSMB2 PABPC4 BRD4 UBA1 ATP4A ASCL4 PAFAH1B2 MAX EHHADH PITHD1 KRT17 CANT1 TM9SF4 UBTF RABL6 PPP4R3A NT5C KRT18 TRNT1 STUB1 IDI1 HNRNPA1 PON2 TPX2 CST4 TRA2B RHOC POLDIP3 PDLIM1 PSMC3 GSR SAFB PDHA1 RCN1 CLASRP SND1 PPM1G RALA PHF23 RAVER1 RAB13 TMCO1 NCLN DYNLL1 ST13 CCT6A COX4I1 EWSR1 SERPINB1 RUVBL2 LMBRD1 M6PR RBM42 ERH TBCB SERPINB6 TRIM28 HSPA4 PHPT1 S100A14 NCEH1 KHSRP CCT6B NPM1 FTSJ3 ABHD10 HINT1 CCDC12 PYGB ATP5F1C U2SURP NHP2 COPG1 RPS12 SEC61B NUP54 ATP1B1 TRA2A LBR SPEN RBMX2 RPL10 PYM1 CASC3 SLC4A1AP OSTC DDX46 FABP5 ATP5F1B RRAGA AP2A1 ADAM9 HNRNPD APOA1 OSBP RBM7 CYFIP2 RPA2 PARP1 CYC1 CLU PDAP1 PPM1F MAGT1 ECM1 SH3BGRL2 TCERG1 CDC37 GTF2F2 TXN NT5C2 HSPA9 GBA1 TMED9 NIT2 PRDX3 TGM3 DCAF7 SNRPD2 RAB5C ESD CTR9 MSH6 ILF2 HADHA FLG SEC22B SERBP1 FUBP1 MTHFD1 LARP1 FLNB PRSS3 PPIL4 UBE2I PSAT1 NCBP3 TPM3 ERP29 AP3D1 ACTR3 IDE PDLIM5 HSPH1 EDC3 LCN1 EFHD2 CHD3 DNLZ ACP1 CYB5R3 SNRPC CPSF6 SLC2A1 SYF2 RPP30 PRDX6 EMC3 CKS1B LMAN1 ECHDC1 PMPCB VDAC1 NDRG1 TCEA1 OLA1 SAFB2 PLCB4 PPA1 H3-7 PPP1R2B AASDHPPT CFDP1 PDLIM7 PPP1R13L PCYOX1 KPNA2 MECP2 CCDC50 ERO1A RPL13 SF3B2 PNISR PREB CSRP1 RRP9 PRDX5 COPE HACD3 PPIA KCTD10 S100A11 HNRNPA3 CBFB PSMD6 BLVRB CCDC47 PPHLN1 PHB1 C12orf43 S100A10 RPL22 NCSTN LGMN ATP9A GSPT1 LRRC1 TUBB4A KIAA2013 HRG CPNE3 IDH3A CCNK ALDOA TIMM50 FEN1 CCDC43 MOGS ACIN1 TMEM87A DDX41 NSUN2 RAB21 TMX2 CHAF1B LRRC59 PHB2 EHD3 ARCN1 AKT1S1 EIF4B TIAL1 ANXA1 PLD3 RAB10 GANAB MTHFD2 HDLBP PRDX2 HSPA14 SERPINB2 NUDCD3 PA2G4 DDX3X BAX ADPRS SLK PSMA4 BCAP31 PNPT1 CDC42 MBNL2 THUMPD3 ARG1 FAM32A IDH2 U2AF1 TMED10 GSTO1 MRPS5 NARS1 ADH5 SEH1L CMPK1 SLC35E1 GGH NOP58 TSG101 TIPRL NAA50 LIMA1 STAU1 SPTY2D1 AP2S1
Column: 12967_2025_7463_MOESM1_ESM.xlsx-Proteins-Ensembl_Gene_ID

Genes (2022): LCN1 RPL12 RHOA TALDO1 CTSZ PPIF DYNLL1 METAP1 GNB1 TMX3 PDE12 DST KRT20 RAP2B S100A6 ING5 TMED2 MRPS28 ENOPH1 HMGB2 CCNK NDUFB7 DHRS2 THEM6 GPI S100A7 PTGES2 SAR1B CASP3 RPA2 MTX1 COX20 RRP1 S100A8 RAVER1 ENO1 RBBP6 DNAJC1 PGM2 EPB41L1 TBC1D4 EEF2 OXA1L H2AC20 TRIP6 GDI2 SCAMP2 SF3A1 ITGB1 PDLIM1 SREK1 MVP MANF UBFD1 RBM39 AHNAK2 OXSM IDH2 CCT4 PTGR1 TRAF2 CYP2S1 RNPS1 SDHA ACBD3 SBDS GNAS HSP90B1 NCBP3 COPS5 NUBP1 RBM3 MAGOH MAT2B TFAP4 CCDC124 PSMD3 UBA1 TRIP10 WARS1 ARF4 PM20D2 GUCY1A1 SF3B3 EFHD2 ARL3 WDR1 MAOB FDPS EIF4A1 PRPS2 NDUFS3 PCMT1 PSMC4 OGDHL ZMYND8 RPL38 GABARAP FCGRT MCM5 DHX15 RPL26 LPP STK25 ARG1 EXOSC4 MYO1C PSMB7 YWHAB PRMT5 CAPNS1 PPHLN1 NUP153 ARHGAP17 THEM4 UTP3 GOLGA5 SLC25A1 ATP2A2 UBE2A GTF2F2 CBX1 ANXA4 TM9SF1 PDLIM2 KTN1 CKB CYCS H2AZ2 PPP1R12A NPLOC4 DAP PLOD1 DDX10 VTN EHD3 GIPC1 PSAT1 SBSN SSR1 DYNLL2 SSRP1 ACOX1 EGLN1 RPS28 TMA7 NDUFS6 HNRNPM CPVL TAX1BP3 RRM1 FKBP2 LUC7L3 TKFC USP14 IDH1 MED1 SNAP23 HMGCS1 DCXR RAB2A RTN4 PDIA3 NOP58 RTRAF OGFR TM9SF2 FHOD1 NUFIP2 ATP1B1 TSR1 RAB5A CSTF3 DHX16 PSMA2 PPM1G TSG101 CBFB ZYX HDLBP KATNAL2 PKP1 TOMM20 NOP16 NUCLEOLIN ANP32B GSR NDUFV1 FAM133A HSP90AA1 PCBP2 CALD1 ALDH16A1 PPIB FTSJ3 ZC3H15 ILK ATP5ME G6PD TMEM192 GPATCH8 PDHB PGP TMX1 RRBP1 FLG2 PHAX LRRC59 SNRPC SCO2 PSMC6 ARPC5 RPL29 PHB1 PDIA5 PDAP1 NDUFV2 TAGLN3 SEC22B NFIC KRT8 PAWR PRSS3 SEC23A M6PR SH3KBP1 NUDT15 CPNE3 MTA2 CRMP1 GOT2 RBM26 SLC25A11 MYDGF VPS4B SLC25A13 MRPS27 DYNC1I2 GPD2 SNRNP70 CCDC9 HARS1 FABP5 GPALPP1 GALC ANXA2 BZW1 LAD1 LGALS3 DDRGK1 RPL10 BLVRA EIF1AX EPRS1 MTHFD2 SEPHS1 RPS4X AGFG1 RPS19 ERP44 TNIK ZBTB7B MCAT IWS1 USP8 PTGFRN LARP4B SF3A3 EDC3 ACP1 OAT PCNA NUMA1 ISG15 ELAVL1 COPB2 IPO5 TMEM258 RAB14 ECM1 KPNA2 RRAGC LSR GNPAT PCNP STAU1 ATP5F1B CACYBP YLPM1 NCSTN DLG3 KRT19 SQSTM1 SRSF11 ASAH1 TMEM43 YIPF6 NOP10 SLC2A3 RPS23 MBNL2 CRKL TOP2B ACTR1A CLTC SLC35E1 TJP1 RAB3D PWP1 LRPAP1 RPL24 CTNNB1 SCAF1 PPP1R2B KRT16 SEL1L PDCD6IP SKIC8 SNX12 PDLIM7 OSTC APEH NGRN RAB1B TIMM44 IARS1 CHD1 CAND1 STX4 KHDRBS1 SMARCA5 GPRC5A BCAP31 RPAP3 HADHB NHSL3 HEXB ANO10 ABHD11 SRSF2 BRD3 PLD3 WDR77 ILKAP BCL7C RAB7A MCM2 HEATR3 POLDIP2 SLC4A1AP DDX5 TIMM50 TMED10 SON HMGN1 RBM22 RAI1 SCAMP3 CLCC1 KRT10 PPP1CC PPME1 CLIP2 GMFB SNRNP200 NME1 CCT6A UFD1 PSMD1 TMEM87A RHOT2 PSMA5 PPP1CA H1-5 ITGAV RAB4A IQGAP1 STT3B GNPDA1 TPM1 CRABP2 SPRYD4 HSPB1 ANXA5 TUBB DLD RBM12 PELP1 KIF2A PSMC5 SERBP1 GXYLT1 METTL5 GDAP1 RAB35 AK3 CDC42 RPL21 API5 EWSR1 TBL1XR1 HS2ST1 ECI2 PSME3IP1 CCDC6 MAX KIAA1143 GDF15 CYP51A1 SERPINH1 POLDIP3 RPL37A MRPL13 HNRNPU ARPC4 SPTY2D1 VAT1 MAPK1 NUP43 TM9SF4 SDHB PPP4C WBP11 PYM1 QSOX2 HNRNPH1 MMP14 PRRC2A SERPINB3 UPF3B SSBP1 SLC17A5 NSUN2 ALDH1B1 ESYT1 RPN1 KARS1 SRP14 RPUSD2 CSNK2A1 CLU CCDC43 PSMD13 FAM50A SUB1 PSIP1 CSDE1 YWHAZ HNRNPK WDR43 AP2A2 PSMA3 MRPL49 TUBA1B RBMX2 MIS18BP1 SEH1L SARNP HDHD3 SRSF9 NUP98 UBE2K MFAP1 CHORDC1 BLVRB CACTIN F11 TCEAL5 ALDH7A1 AK1 SEC13 CNN3 KPNA6 CA13 FKBP4 SGPL1 ADK DDX23 MAPKAPK2 LUC7L2 YY1 YWHAG ADSS2 STMN1 RSL1D1 RPL35 PDIA4 GGCT HEXIM1 PRPF40A LARP1 PLOD3 SERPINB2 KIF5B SND1 KRT2 HPDL PDHX B2M HSPA9 OCLN GMDS QDPR RPL3 SLK EXOSC5 ACO2 IBA57 NDUFA13 ACTN1 SRSF6 NUP93 CS EBNA1BP2 ENOX2 PRPF8 SNRNP27 NHP2 RPA1 NME4 SF3B2 IGF2R KRT5 WDR46 PI4K2A KRT81 RPL18 DBNL THYN1 CSRP1 IDI1 FUBP1 DDX52 NOSIP TIGAR HSPA8 MEMO1 NUDT16L1 SCCPDH JAGN1 EPHA2 HNRNPDL HSP90AB1 RFC1 TOR1AIP1 PSMB5 PRDX3 ZNF428 USP5 RPL13 DNAJA1 FLOT2 TFRC VDAC1 NFYA EIF2S3 PAF1 UBXN4 RALY RPL15 ECI1 SRSF5 SPRR1B NDUFS2 DNPH1 PIP4K2A UAP1 TRIM21 CREG1 VCP PLCB4 HSPE1 ATRX IMPDH2 SMC1A EIF1 MDH1 AIMP2 ANXA11 DHRS7B NDUFS5 EXOSC9 BPNT1 ISG20 ABCE1 PHF5A NUP54 PPIG CCT2 APOA1 ILF2 C6orf132 KPLCE DNAJC9 TATDN1 RTN3 GORASP2 PSMA6 RPS14 SLC3A2 GNAI3 ERLIN2 ACTN2 CAPRIN1 CNP IVD TJP3 IQGAP2 ZNF787 WASHC2C NUP35 NOP2 RAB27A AASDHPPT MLLT1 GSTP1 NONO DAB2IP ATP4A CPT1A ANP32A DNAJC10 CAPZA2 FAM3C NAA15 SLC12A2 ZMAT2 CLPP CHAF1B GALNT2 RBM42 GART VPS35 DNAJC3 ATP5MG ACTN4 ETFDH SARS1 USP39 OLA1 GFPT1 CYB5B RPS11 SLC7A1 HDGFL2 ESF1 KRT78 ISCU CKS1B GNB2 EIF2S1 NAMPT ATP5MF UPF1 MYH14 MRE11 RTCB ACOT13 ADISSP LMNB1 SEPTIN11 RPL31 KIAA2013 PQBP1 TPX2 SEC11A MRPL4 MYH16 RBM25 PEPD MECP2 UBAP2L LTF RPS13 SLBP SPCS3 ACTBL2 BTF3 FASN CANX NSDHL PFAS CSTA RBBP4 WDR33 SFXN3 EHHADH RIF1 MISP SLC25A24 HM13 FLNB UQCRC2 RRP1B ALDOA PICALM RPS20 VDAC2 CBX3 DNAJB1 NACA SERPINB12 SNRPD2 CCDC174 PURA OGFOD1 BAIAP2L1 TWF1 KPRP XRCC5 ADAR KRT6A ATP6V0A1 PYCR1 CD68 PREB SLC30A1 PMM2 KRT25 SLIRP RBM14 DIAPH1 HDGF SMARCA4 CLDN6 SAFB RAB20 ISOC1 GSK3A KRT74 CYC1 IPO9 ZC3H18 VIM RCC1 CCT5 UBE2N EIF5B AKT1S1 LSS LAMC1 NOL8 CSNK2B NAF1 HADHA MYOF CORO1B APOOL MTCH2 RPL18A FBL CAT CCDC47 EIF3I SEC61A1 S100A9 RRP15 RAB18 RWDD4 APRT CST4 RPS15A EPS15L1 WASF2 HMGA2 NMT1 FUS STIP1 SMARCC2 GLRX3 RHEB MYADM SVIL SPAG9 DAP3 TIMM23 HADH HNRNPC PNISR MAT2A PPP1R10 SSR3 EIF2S2 UBE2D3 ACSL3 ETF1 COTL1 CDC37 ERGIC3 MARS1 APP MELTF LGALS1 GATM ATXN2L HMGN2 TPR SUPT6H ABHD10 PPM1B EIF4B AP2A1 ADNP BPNT2 CSTF1 ATP2B1 FAF1 KRT24 ITGB5 SSR4 DMAC2L HMGB1 FTH1 TRIM23 RPS18 SCAMP4 PRPF38A RSU1 YARS1 FLOT1 EMC2 HLA-C RUVBL1 ANO2 RHOC EEA1 SFPQ TUBB3 NSFL1C DHX9 RAB21 RANBP3 HINT1 EMC10 PPWD1 ALDOC CHMP1A HACL2 LSM2 RPL10A RBM12B RARS1 PCCA TXNDC5 ADAM9 NOLC1 RPS12 PABPN1 ISOC2 FARSB NIPSNAP2 SEPTIN8 ARL8B BRD4 WDR6 MOB4 ZFR EIF4A2 ATAD3B PSMB6 RBM4B NPM1 EML2 TAGLN ACTA1 SNRNP40 PIP4K2C NAA11 ST13 THOC2 DDX39B TCP1 TXNDC9 CD47 SEPTIN10 IDH3B UBA2 UGGT1 NAP1L4 MAOA UBE2V2 RRAS2 BUD13 PAFAH1B1 LMNA PHB2 SHMT2 ARPC1A MPC2 ARRDC1 MTHFD1 CASC3 TMPO CLPTM1 CCT6B WDR83 EMC7 HACL1 HLA-B C1orf52 LPCAT1 EXOSC2 RPS10 NANS RPL32 DSC1 OAS3 OCIAD1 RRAGA AP3D1 MPHOSPH8 SORBS3 MCM3 HYOU1 TP53 VGLL4 SMC4 PCBP1 MOV10 OSBP UQCRFS1 EEF1B2 PKP3 STOML2 RHOT1 YBX1 NAP1L1 RBM7 TMEM263 EIF4E H2BC1 SMNDC1 JMJD6 EPHX1 HSPA1B HNRNPAB CMPK1 DDX27 FNBP4 RPL5 GNAI2 ANXA1 PYCR2 MDC1 CHMP4B DNTTIP2 STT3A PRPF19 GNAQ ERH DDB1 RPS3A CNDP2 RAP1B XPNPEP3 ETFB NCOA5 EIF3CL CCT8 SAMM50 PPP1R13L PALLD EIF4G1 ACADM HNRNPR SLC25A6 PRKCSH ITGB4 HNRNPF GGH SEC63 LDHA PAICS FUBP3 LAMP2 AKR1B1 TUBB4A ATP13A1 CIRBP UQCRC1 EIF5 DLG1 MAP4K4 CAPN1 NSRP1 VTA1 RUVBL2 ILF3 PA2G4 XRN2 STRAP SUGT1 NT5DC1 KHSRP AP3S1 HNRNPA0 OTUB1 RPS9 MSN DNLZ ATP1B3 DCAF7 FLNC NEMF PRDX4 SRSF1 PITHD1 HIBCH EPS8L2 PDHA1 PSMB3 EIF2AK2 ZDHHC3 CARS1 CASP14 RBM8A CPSF6 CCDC50 TOMM70 TOP1 SUCLG1 AAMP LARS1 SEC61B CORO1C MRPS22 RNF2 PKM DSP POR FIS1 UBE2H SERPINB5 DPM1 EIF4H PSMC1 UBE2Z IDH3A STEEP1 HNRNPL CDSN CTNND1 GARS1 CHD4 SNRPA1 RTF1 BTF3L4 ABHD12 LYZ KRT14 SNRPD1 HRG RPL23A RBM27 RALA PSEN2 UBA52 COPZ1 PPP3CA GRWD1 HCFC1 GLG1 RAB11A C19orf33 ALDH3A2 VPS29 PFN1 SURF6 JPT1 RALYL PCBP3 UFM1 MCU H3-7 MGME1 MSH6 CRYZ SUPT16H GLUD1 SDF2L1 TUFM RPL8 UACA DENR TPM3 KRT1 CAP1 ADPRS TRMT61B ANP32E SRRT SEPTIN9 PLBD1 EFTUD2 SSB CTSV CSNK2A2 HIRIP3 RNPEP DRG1 KPNB1 PBXIP1 PRPF4 PES1 DDX1 ACADVL DHX8 SRFBP1 CAMK2D MBOAT7 PRDX2 NUDCD3 FLNA ZC3H4 HPRT1 RANBP1 STRBP NOP56 SFN NEDD4L SOX9 LMAN2 GTF2I EIF3J MTDH BAG3 VIL1 PNPT1 NUCKS1 TRA2B MRPL19 IL18 FTL ZNF66 PIP4P1 DDX24 MAPRE1 FGD6 LMAN2L PPA1 TUBB4B GNPNAT1 UPF2 SCP2 U2AF2 G3BP1 SH3BGRL2 ABCF2 TRA2A SAE1 INPP1 CLIC1 AIMP1 ENAH PGK1 SMC2 FBLIM1 CHAMP1 LTA4H GRHPR NCEH1 DSG1 SRSF10 RANBP2 EBP TMEM64 CERS2 NQO1 ATIC CARS2 FAM32A BRD2 OGDH SRRM2 NT5C CHCHD3 ZBED8L BMI1 ATL3 TAF15 TIMMDC1 BCCIP ARPC1B PCYOX1 DGKE MRTO4 MLEC RAB6A PGAM1 DKC1 CCAR2 CZIB CCAR1 KYAT3 UTP14A ZMPSTE24 PHF14 CTTN RPL11 DYNC1H1 RACK1 SCAMP1 VPS26A UBE2L3 HLA-A MSI2 AIFM1 KRT77 PPP2R1A PPIH SLC39A14 UNC119B FMR1 G3BP2 ASCL4 PRKRIP1 SLC1A5 WDR12 PRKDC PITPNB C11orf98 CCT3 MYL12B CFL1 NDUFS1 DAZAP1 AP3B1 HBE1 VPS37B ACTR3 SPTLC1 CGN ADRM1 PXN VAPB PLCB3 TMX2 LRPPRC YWHAE TMEM205 TP53I3 ANXA7 RBMX SEC24C ECH1 CD2BP2 RPL13A ARL6IP5 BRPF1 MTFP1 DRAP1 HDAC1 GIGYF2 PPM1A ALDH9A1 FKBP3 ARG2 ERP29 ARFIP1 RAB5C RPL14 PUF60 KRT23 SRSF3 YTHDF2 CTSA MAL2 MTREX BAIAP2 PPM1F NADK2 RPL7A PSMB4 RAB10 RIOK1 COX5B CDV3 ZNF326 SYF2 SEPTIN7 RPS3 PSMA7 RAN XRCC1 ACADS PIP KNG1 UBE2I DNMT1 FLG S100A10 SEPTIN2 NAA50 SUPT5H EMC1 LMOD1 PSMB1 PAFAH1B2 PSME1 PNN PPIL3 TLN1 EIF3D RAB2B PSMD2 RAB6D GANAB AHCTF1 STON2 PCDH1 CTNNA1 BOD1L1 RAB8B AARS1 MINDY3 WDR82 AGTRAP CPNE1 ETHE1 ESD ITSN2 NLN H2BC21 HSPH1 FEN1 UBTF PLPBP AHSA1 TJP2 NPM3 RPS6 RAE1 ATP1A1 CEMIP2 REXO2 H1-0 LGALS8 COMT MKI67 H1-3 TUBB8 RBM17 FTO PTGES3 FABP1 PARP1 LMNB2 DHX38 SAP18 LETM1 DDX21 LRRC1 TXNL1 SLC25A10 RPL4 EDF1 LEO1 CYFIP2 CLINT1 POLR2B UFC1 REPS1 TCERG1 PLXNB2 SDF4 LIMA1 CANT1 OPA1 TGM3 ERLEC1 CPOX RAB13 PSMD14 RRP9 ABRACL DCUN1D1 EXOSC8 SORD CTSD MCTS1 CASP7 XPNPEP1 RPL36AL LANCL1 JPT2 BLMH PRRC2C RPLP0 LAMP1 SNRPF RBBP5 SLC16A3 PARD6B PTK7 HSPD1 POLR1G ACOT7 TRNT1 RPL17 CCT7 CHD3 CASK KRT6B GET3 RPL36 IDE HNRNPA3 CC2D1A PYGB ACAD9 SCAF4 HEXA PPP2CB LASP1 TRIM26 AP2S1 PRDX6 NARS1 MRPS35 PKP2 UBE2D2 SUCLA2 NCCRP1 RPS7 GSPT1 TRIM25 GRN CDK1 TCF20 EMG1 MRPL44 ESYT2 EIF2A CHERP EIF4A3 SMARCC1 COL6A1 BAX P4HB UBE2O NDUFB9 MRPL46 KRT15 CYB5R3 MRPL39 HNRNPD SPECC1 AGPS SFXN1 MED4 COPE MCCC2 GSTO1 IGLL5 GALNT7 ATP2B4 LDHB CEPT1 MYH9 SLC7A5 TMEM109 SYPL1 TAGLN2 VAPA PRMT1 TMED4 PABPC4 TKT RPS24 TOP2A RCC2 CWC15 PTBP1 SLC16A1 EXOSC7 HSPA4 PSMD9 EIF6 PSMC3 PDP1 RCN1 GAPDH ARPC5L PHGDH IMMT CFAP44 IK DDX41 CDC5L WDR18 MTARC1 CPSF7 NPC1 TNPO1 CCDC25 SDF2 RPS2 ERMP1 HNRNPUL2 EMC8 BCAT2 USP36 TMCO1 NPEPPS DIDO1 ADD1 PON2 KRI1 PSMA4 PSMA1 UXS1 COPG1 KRT31 EPPK1 PRCC AFG3L2 ATP9A ADD3 TRAP1 DNPEP GCH1 HSD17B4 PDCD6 ARF3 ARPC3 NUMB DDB2 CTSC SRRM1 NECTIN2 PRDX1 B4GALT1 PHF8 MRPL38 SERPINB6 TMED5 RPS15 SET KRT17 ANLN TST TOMM40 DARS1 PIH1D1 ACTR2 HSD17B10 TARDBP UBE2V1 ZRANB2 DLAT DAD1 BCAS2 LRRC57 NUDT21 IPO4 VARS1 ACTB ATP5F1A NUDT4 PSMB2 U2AF1 SDCBP DLST DDX3X SUMO3 MDH2 HMGN3 STUB1 DCTN6 LBR KRT9 RPS26 CCDC12 PAFAH1B3 PPIL4 SLTM PABPC1 CAPN2 PDIA6 SPTBN1 EEF1A1 ATP5PB RPS25 WBP4 ARGLU1 HMOX2 CBR1 HSPA14 CTR9 RBM15 LRRC47 PCCB POF1B DNAJC11 HAGH RABL6 MAGT1 WDR20 APMAP ZC3H14 RPP30 OS9 AHCY PPA2 RHOG RBBP7 FAHD2A PSME3 IDI2 EMD THOC3 ELAC2 ZNF318 SLC25A5 ECHS1 BCKDK UHRF2 RMDN1 TUBB2A UBE2E1 KCTD10 SRPRB AK2 ZC3H13 ACAT2 CDYL SCD FAR1 AHCYL1 CCDC86 DNAJB11 SNRPG HRNR PMPCA PRSS1 RNF20 DHRS7 AKR1A1 NOAZFP DSC3 CAPZA1 SRSF7 DCD PPIE LAP3 NDUFB10 H2BC18 DCPS SMU1 EEF1G ACAA1 MRPL43 LUZP1 METAP2 DDX6 HNRNPUL1 PPP2R2A WDR45B EMC3 ARID1A SNX3 CPD TIAL1 GTF2F1 RAB1A ELOA TCOF1 RPL7 CNN2 PPIA MPHOSPH10 CDC73 SPTBN2 EIF3G SPTAN1 COX7A2 BSG GLOD4 ARL6IP4 NAXE TMEM237 HNRNPH2 PRPSAP2 HACD3 NCLN KPNA3 NASP ECHDC1 SCO1 ARF6 COPA CALU ALDH2 AP2B1 SRPK1 ACIN1 LMAN1 MCM6 SEC62 APEX1 PDS5B U2SURP SMAP1 ERO1A CREB1 S100A14 FIP1L1 CSNK1A1 ALB CAPG RAB11FIP1 L2HGDH GMPS RALB CAST BCLAF1 TGM1 RPS27 TACO1 RPS21 RPS16 RPL34 CAPZB WDR5 LAMTOR3 TSSC4 CHD8 TIA1 PGAM5 DDX46 GSN CHID1 ADH5 YES1 RAC1 ATG3 PGRMC1 CNBP MRPS5 THOP1 EIF3H ARF5 HDAC2 RBM10 NUDC LUC7L RAB5B KRT18 SF3B1 GBA1 THUMPD3 GTF2B KRT76 SRP9 UGDH OCIAD2 CRK FH SEC61G PITRM1 RPL28 PPP1R8 ABCF1 PCYT1A RRM2 RPL22 PNP EZR DSG2 PPL AHNAK PEBP1 KRAS TK1 WDR70 RPL6 NAPA RPL23 RAB8A FAU RRAS VDAC3 TMED9 LGALS3BP PSPC1 ARCN1 MIPEP UBN2 LMBRD1 P4HA1 SEC23B NUTF2 MAZ PRDX5 PTPA MARS2 NIF3L1 SF3A2 ARHGDIA CKAP4 HCCS IARS2 CLASRP ME2 HNRNPA2B1 ANXA3 PLEC TWF2 ALYREF MT-ATP8 SPRR2D ZNF207 SNRPD3 NME2 KRT80 SNRPA ARPC2 COLGALT1 MAP4 F5 NFYC ATP6V1B2 CFDP1 VASP ATP5F1C NOL7 PIGK PLS3 CARHSP1 TPT1 MESD AGRN CELF1 PPP4R3A GLYR1 PHF23 NECAP2 TES PSMD4 HTATSF1 CENPV HMGA1 TCEA1 PRPF31 VCL C1QBP GPT2 AP1B1 QARS1 RPN2 SAP30BP PPP1CB SRSF4 BUB3 JUP SACK1B UBE2M PSMD6 DPYSL2 TMEM245 RPP40 STXBP3 TMEM160 ATP5PO RPS5 ASNS FHL2 TXLNA RP2 ASPH EIF3B LGMN UGP2 NOMO1 PMPCB AZGP1 B4GALT5 YKT6 SPEN CSNK1D GSDMA CRIP1 SNRPE PPP1R7 DHCR24 SYNCRIP HNRNPH3 PFKP PHPT1 MACROH2A1 DDOST RAB25 TBCB TARS1 PSMD7 TPI1 PPP5C DDX17 ITGA2 RAB9A RPS8 TOLLIP RPS17 RPSA C8orf82 THRAP3 YTHDF3 TUBA1C SAFB2 EEF1D HNRNPA1 STX3 DEGS1 MOGS TBCA DDX54 MICALL1 PPAT ACLY MATR3 NDRG1 DEK NUP62 IFI35 CD2AP DTD1 MT-CO2 NUP37 CST3 SPCS2 POFUT1 ZNF384 CSTB DNAJC21 PHF10 PLCH1 SQOR DNAJA2 ATP5IF1 NDUFB11 BPHL DPP3 SF3B4 GSTM4 SNW1 PDLIM5 SNU13 ATP6V1A HMBS CALR DSTN S100A11 APOE PAK2 WDR48 DUT RPLP2 XRCC6 RPL19 EIF3A NUDT3 DPF2 CBX5 ALG5 TRIM28 ARL8A CFL2 NELFE TM9SF3 SNRPB MGST2 YTHDC1 SF3B6 ETFA NT5C2 GATA4 FKBP1A LSM14A TXN FAHD1 PNKP RBPJ CTSB CDK11B SF1 RPL27A TOMM22 SLC25A3 TIPRL GTF3C2 SLC2A1 LSM12 PSMD8 GRB2 ARRB1 ATP6V0C FKBP9 BUD31 NIT2 YIPF4 POLD3 DCTD ZC3H11A SERPINB1 OSBPL8 TPM4 PITPNA NUP50 PHF3 EIF5A HSPA5 PPIL1 ALDH5A1 AP2M1 ITGA6 PAK1IP1 COX4I1 RAB32 TMEM165 PLCD3 SLC38A2 PGD
Column: 12967_2025_7463_MOESM1_ESM.xlsx-Proteins-Gene_Symbol

Paper: PMC12764052 (part 1 of 2)
